Paper: PMC9872035 (part 1 of 4)
Source: Rummagene, which extracts columns of genes from supplementary tables. Genes are given as human symbols even where the study used another organism, and not in the table's order.

Column: Table1.DOCX-1-List_of_TF
Caption: Click here for additional data file
Genes (7): GATA3, SIX1, SMAD3, SP1, TGFB1, ZEB1, ZEB2

Column: Table4.XLSX-hsa-miR-133b-Gene_Symbol
Caption: Click here for additional data file
Genes (373): ACAT2, ACTR1A, ADAMTS19, ADAMTS5, ADCYAP1, AFAP1, AFTPH, AKAP9, AMD1, ANKRD12, ANKRD28, ANKRD44, ANKRD46, AP4E1, ARFGEF1, ARFIP2, ARHGAP12, ARHGAP24, ARHGDIA, ARL13B, ARL14, ARPC5, ARPP21, ARRB1, ASH1L, ATP7B, ATRN, B3GNT2, BAG4, BICC1, BNIP3L, BTBD10, BTBD3, C11orf58, C18orf54, CAP1, CAP2, CAPN15, CCNC, CDCA8, CDK13, CDK5R1, CDRT4, CDYL2, CELF4, CELF5, CERS2, CETN3, CKAP4, CLTA, CMPK1, CMTM6, CNKSR2, CNN2, CNNM2, CNOT1, CNTLN, CNTNAP1, COL25A1, CPNE3, CREB5, CSNK1G3, CTBP2, CTSV, CTXN2, CUL4B, CYLD, CYRIA, DDX31, DHX32, DMXL1, DMXL2, DNAI4, DOLPP1, DSE, DUSP1, DUSP5, DYNC1LI2, DYNLT3, EBF2, EDEM1, EGFR, EIF4A1, ELAVL1, ELFN1, EMP2, ENC1, EPHA5, EPHA7, EXD2, EYA4, FADS1, FAF2, FAIM, FAM117A, FAM117B, FARP1, FBN1, FBN2, FBXL2, FBXW11, FGF1, FGFR1, FHIP2A, FOXC1, FOXL2, FOXP2, FOXP4, FTL, FUCA1, GABARAPL1, GABPB2, GARNL3, GAS2, GDI2, GDNF, GLOD4, GLRA2, GMCL1, GNB4, GON4L, GPM6A, GRIA2, GRID2, GRM5, GRM7, HAVCR2, HIC2, HMGCLL1, HOXA9, HS2ST1, IDH1, IFIT1, IQGAP2, ITPRIPL2, JAZF1, KCNA6, KCNJ12, KCTD20, KIF21A, KIF3C, KIRREL1, KLHDC10, KMT2C, LANCL2, LARP6, LASP1, LDB2, LDLRAP1, LHFPL6, LHX5, LOXL4, MACO1, MAEA, MAML1, MAP3K2, MARF1, MECOM, MED12L, MEIS2, MKRN3, MLLT3, MMP15, MPIG6B, MSN, MTCL3, MTMR4, MYH9, MYO9B, MYRF, NCAN, NELL2, NFS1, NIPA2, NRIP3, NUP153, NUP160, NUS1, OSBPL11, OSCAR, PAN3, PAPLN, PAX7, PCDH17, PCGF2, PDE1C, PDIK1L, PEAK1, PEX5L, PFKFB3, PFN2, PHF24, PHTF2, PIK3C2A, PIKFYVE, PITPNM2, PKHD1, PLCL2, PLEKHA3, PLPP6, PML, POLR2J, POU2F2, PPFIA2, PPP2CA, PPP2CB, PPP2R2D, PPP6R3, PRAF2, PRDM1, PRDM16, PRELID3B, PRKAB1, PRMT2, PROSER3, PRPS2, PRRT2, PRRX1, PSD3, PSMD5, PTBP1, PTBP2, PTBP3, PTH1R, PTPRD, PTPRH, PTPRK, PTPRO, PTPRZ1, QKI, RAB30, RAB5C, RAP2C, RAPH1, RARB, RASGRF2, RAVER1, RB1CC1, RBMX, RBMXL1, RBMXL2, RBPJ, RFC3, RFFL, RGS21, RIC1, RIMS1, RPL17-C18orf32, RSRP1, RUFY3, RUNX1T1, RWDD2A, SACM1L, SAMD5, SCAF11, SCN2B, SEC61B, SERBP1, SETD6, SF3B4, SFXN5, SGCD, SGK1, SGMS2, SGPP1, SGSM1, SGTB, SH3GL2, SHISA5, SIGLEC8, SIMC1, SIRT1, SKA3, SLC25A36, SLC25A38, SLC25A39, SLC30A7, SLC39A1, SLC50A1, SLC51A, SLC6A1, SMARCA2, SMARCD1, SNRK, SOBP, SOX4, SP1, SP3, SQLE, STOM, STX5, STXBP6, SUMF1, SUMO1, SUPT16H, SV2A, SYT1, SYT2, TAFA5, TAGLN2, TAOK1, TBL1XR1, TBPL1, TDRKH, TEAD1, TENM1, TENT4B, TENT5A, TET3, TFAP2D, TFG, TGFBR1, THNSL1, THRAP3, TIMM17A, TLCD3A, TLE1, TMEM121B, TMEM128, TMEM167A, TMEM170B, TMOD3, TMPRSS11F, TNRC6B, TOB2, TOR1AIP2, TRAF3, TRAM2, TRDMT1, TRHDE, TRIM55, TRIQK, TTPAL, TTYH3, TVP23C-CDRT4, TWIST2, TXLNA, UBA2, UBE2Q1, UNC80, USP32, USP6, VAPB, VAT1, VIRMA, VKORC1, VPS54, VWA5A, WASF2, WIPI2, XPO1, XPO4, XXYLT1, YAF2, YES1, YPEL2, ZBTB10, ZBTB14, ZBTB20, ZBTB35, ZC3H11A, ZC3H14, ZEB2, ZFP28, ZHX1, ZHX3, ZIC3, ZNF280C, ZNF354A, ZNF362, ZNF670, ZNF710, ZSCAN16

Column: Table4.XLSX-hsa-miR-873-Gene_Symbol
Caption: Click here for additional data file
Genes (132): ACLY, ACVR2B, ADARB1, ANGEL2, APOL3, ARK2N, ATF7, BAG5, BCAS3, BEST3, C16orf54, C2orf72, CA12, CD40LG, CDK2AP1, CELF3, CHL1, CHMP5, CHRM2, COQ5, CPLANE1, CREBZF, CUL3, DCX, DENND1B, DNAJB14, DNAL1, DPP4, EFEMP1, EIF4E, EMC2, EML4, FCMR, FMO2, FRAS1, FUOM, GDPD5, GHR, GMFB, GOSR2, GRIK1, GSK3B, HTR2C, IL17D, INTS4, IRAG1, IVD, KAT6A, KHDRBS2, KMT2A, KRT23, KRTAP7-1, LIN7C, LRPAP1, LRRC41, LRRN2, LZTFL1, M6PR, MAP3K2, MAP3K9, MTFR1L, MTMR4, MXRA7, NAIP, NR2C2, NUDT4, OSTM1, P4HA3, PAN3, PDHA2, PEA15, PGAP1, PGM3, PGR, PLA2G5, POU3F2, PPM1D, PROSER2, PSMD14, PTPDC1, RAB35, RALY, RBM8A, RC3H1, RCSD1, REG3A, RELL1, RFX5, RHBDD2, RRM2, RUBCN, SBNO1, SCGB2B2, SCN2B, SESN3, SGIP1, SIAH2, SLC1A1, SLITRK5, SORBS1, SRL, SRSF1, ST7L, STYK1, SYPL2, SYTL4, TASOR, TEAD1, TMEM170B, TMEM33, TNFSF8, TNRC6B, TRMT1L, TRMT9B, TXNIP, UBAP1, UGT2A3, VGLL2, VKORC1L1, WNT3, YWHAB, YWHAQ, ZBTB41, ZFX, ZNF354A, ZNF365, ZNF396, ZNF419, ZNF550, ZNF814, ZNF880, ZPBP2

Column: Table4.XLSX-hsa-miR-1-Gene_Symbol
Caption: Click here for additional data file
Genes (560): ABCB7, ABHD2, ACER2, ACTB, ADAM12, ADAR, ADCY1, ADGRA3, ADPGK, AJUBA, AKAP11, ANKDD1B, ANKIB1, ANKRD23, ANKRD29, ANP32E, ANXA2, ANXA4, AP1B1, AP1G1, AP1S1, AP3D1, API5, ARCN1, ARF3, ARF4, ARFIP1, ARHGAP18, ARHGAP20, ARHGAP21, ARHGAP32, ARK2C, ARPC1A, ARPC3, ASH2L, ASRGL1, ASXL2, ASXL3, ATF2, ATG13, ATP11C, ATP6V1A, ATP6V1B2, ATXN1L, AZIN1, BACH2, BAG4, BCKDHB, BCL11A, BCL2L11, BCL7A, BDNF, BHLHE22, BOLL, BPNT1, BSCL2, BSN, BTAF1, C2CD5, C2orf69, C9orf152, CAAP1, CAGE1, CAP1, CAPRIN1, CARMIL1, CAVIN2, CBL, CCDC146, CCDC170, CCDC32, CCL2, CCSAP, CD164, CD2AP, CDC42SE1, CDK14, CDK6, CDKL5, CEBPZ, CEP112, CERS2, CHSY1, CITED2, CLCN3, CLOCK, CLTC, CNN3, CNTNAP2, COIL, COL19A1, COL25A1, CORO1B, CORO1C, CPEB1, CPED1, CREB5, CREBL2, CREM, CSTA, CTTNBP2NL, CWC15, CXCR4, DACH1, DAP, DCP2, DDHD1, DDX5, DDX55, DGKE, DGKH, DLG1, DLG2, DLG4, DRD1, E2F5, EBPL, EDN1, EEIG1, EFNB2, EHMT2, EIF1AX, EIF4E, ELF1, ELOF1, EML3, ENTPD7, EPHB1, ETS1, FAIM, FAM168A, FAM168B, FAM91A1, FBXL14, FBXO33, FBXW7, FGF14, FGF17, FLI1, FN1, FNBP1L, FNDC3A, FNDC3B, FOSB, FOXP1, FRS2, FUBP1, FUT3, G6PD, GABRA3, GABRA4, GCH1, GCLC, GDF6, GIPC2, GIT1, GJA1, GLCCI1, GLCE, GLIS2, GLS, GMFB, GNB1, GNPDA2, GNPTAB, GOLPH3, GPD2, GPR137C, GPR158, GPR6, GPR85, GRIA3, GRK6, GTF3C1, HACD3, HACD4, HACE1, HDAC4, HELZ2, HIC2, HIGD1A, HIPK3, HIVEP2, HIVEP3, HMBOX1, HMGCR, HMGN1, HMGN3, HNRNPU, HOXB4, HP1BP3, HS3ST3B1, HSP90B1, HSPD1, HYCC1, ID4, IFT52, IGF1, IMPACT, INMT, INSM1, INTS6, IP6K2, IPO8, JARID2, JOSD1, JPH2, KANK4, KAT6A, KAT6B, KCNIP3, KCNJ2, KCNMB2, KCTD10, KCTD13, KDELR2, KIF2A, KLF4, KLHL15, KLHL36, KLK10, KMT2E, KMT5B, KRAS, KTN1, LAMP2, LASP1, LCOR, LIPI, LIX1, LPP, LRATD1, LRCH1, LRRC8A, LRRK1, MAB21L1, MAL2, MAP1A, MAP3K1, MAP3K3, MAP4K2, MAP4K3, MAPK1, MAPKBP1, MATR3, MAX, MBLAC2, MBTD1, MCHR1, MCTP1, MEA1, MECOM, MEOX2, MET, METTL21A, MEX3C, MGAT4A, MICB, MINDY2, MIPOL1, MMD, MMD2, MMP8, MMRN1, MNT, MON2, MPP7, MR1, MRO, MSANTD2, MTX1, MXD1, MXD4, MYLK, MYOCD, NAB1, NALF1, NAMPT, NBEA, NCOA1, NDRG3, NEDD9, NET1, NETO1, NETO2, NEXMIF, NFAT5, NFATC2, NFATC3, NIN, NINJ1, NOL4L, NOTCH2, NOTCH3, NRP1, NSF, NT5C1B-RDH14, NUCLEOLIN, NUP50, NXT2, OLFML2A, ONECUT2, ORC6, OSBP, OSBPL7, PABPC1L2B, PAFAH1B1, PAK3, PALS1, PARP11, PAX3, PAX5, PAX7, PBX1, PCARE, PCDH17, PCDHB13, PDCD10, PDCD2, PDCD4, PDE12, PDE7A, PDGFA, PDIK1L, PDK3, PEAK1, PFDN1, PFN2, PGD, PGM2, PHAX, PHF6, PHIP, PI15, PICALM, PIK3C2A, PIKFYVE, PIP4P1, PIRT, PLEKHA1, PLEKHS1, PLPPR4, PLXNA4, POGK, POTEF, PPIB, PPP2R5A, PPP4R2, PPP4R3B, PRDM10, PRDM5, PREX1, PRKACB, PRKCE, PRSS21, PSMA7, PTAR1, PTBP1, PTPN1, PTPN14, PTPRG, RAB5A, RABGAP1L, RAD54B, RARB, RASA1, RBM27, RFLNB, RFWD3, RGS7, RICTOR, RIMOC1, RIMS4, RIT2, RNF138, RNF145, RNF19A, RNF213, RNF38, RORA, RSBN1, RSPO3, RTN4IP1, RUMY1, RUMY2, RUMY3, RUMY4, S100A7A, SAFB2, SAMD8, SAMSN1, SANBR, SATB1, SCAF11, SEC22B, SEC22C, SEC23B, SEC61A1, SEC62, SEC63, SEMA6D, SERP1, SFRP1, SFRP2, SH3BGRL3, SH3TC2, SKIC8, SKIDA1, SLC10A7, SLC25A22, SLC25A25, SLC25A30, SLC25A36, SLC25A53, SLC29A3, SLC2A13, SLC35B3, SLC35B4, SLC35G1, SLC37A3, SLC38A2, SLC38A3, SLC39A10, SLC39A9, SLC44A1, SLC44A2, SLC45A4, SLC6A11, SLC71A1, SLC7A2, SLC8A1, SLC8A2, SLCO1B1, SMAP1, SMARCB1, SMARCC1, SMIM14, SMIM2, SMYD4, SNAI2, SNAP25, SNED1, SNX2, SOWAHC, SOX5, SOX6, SOX9, SP2, SPATS2L, SPEG, SPRED1, SPRING1, SPRN, SPTBN1, SRGAP2, SRI, SRSF1, SRSF9, SRXN1, SS18, STAG2, STARD7, STC2, STK39, STMN2, STX6, STXBP4, SULF1, SUSD1, SYAP1, SYN3, SYT1, TACR1, TAF1B, TAGLN2, TBC1D15, TBCK, TBX18, TBX3, TCF7L2, TEX2, TFE3, THAP12, THBS1, THRB, TIMP3, TLCD3A, TM4SF1, TMCC1, TMEM135, TMEM178A, TMEM243, TMOD2, TMSB4X, TNKS2, TNPO1, TNPO2, TNS3, TOMM70, TOX3, TPM4, TPPP, TRA2B, TRAPPC3, TRIM2, TRIM31, TRMT5, TRPC7, TRPS1, TSPAN4, TSPAN9, TSPOAP1, TSPYL4, TTC7B, TWF1, UBE2H, UBE4A, UBR5, UHMK1, UNC119B, UNC50, USP33, UST, UTRN, VAMP4, VEGFA, VGLL4, VSIG1, WASF2, WBP1L, WDR1, WDR48, WIPF2, WNK3, WWC1, XPO6, YWHAQ, YWHAZ, ZBTB21, ZBTB4, ZBTB41, ZBTB6, ZC3H7B, ZDHHC15, ZEB2, ZFP36L1, ZFP36L2, ZMAT3, ZMYND8, ZNF226, ZNF236, ZNF24, ZNF250, ZNF260, ZNF280D, ZNF281, ZNF326, ZNF547, ZNF580, ZNF800

Column: Table4.XLSX-hsa-miR-503-Gene_Symbol
Caption: Click here for additional data file
Genes (91): ABCA9, ACTG1, ADI1, AHNAK2, AMMECR1L, ANKRD17, AQP4, ARFGEF1, ARHGEF26, ASPH, BAK1, BBS10, BTF3L4, C18orf54, CD47, CDH19, CFAP300, COG5, COX20, CREBRF, DCAF10, DCAF5, DCLRE1B, DMP1, EIF4E3, EPB41L4B, EPC1, F2RL2, FAM47B, GAB1, GANC, GBP4, GIPC2, GLIPR1L2, GUCY2C, IQGAP3, KCNAB1, KCNN3, KPNA1, LANCL2, MED4, MEIOC, MFSD8, MICU3, MINDY2, MPP2, MPZL1, MSL1, MYO18A, NWD2, OIT3, OR51E1, OSBPL6, PCDHB10, PDE1C, PHF14, PI15, PICALM, PNMA3, POGLUT3, PPP1R13B, PRKCI, PRSS12, PTGER3, RPP30, SDR16C5, SEMA6A, SGPP1, SHROOM3, SLC10A1, SPARCL1, SPATA31F3, STK38, TEAD1, TET3, TIFAB, TMEM263, TNFRSF9, TPR, TSEN34, TSNARE1, TUSC1, UBE2D1, USP49, VCF1, VGF, VSTM2A, WWP2, ZC3H11A, ZNF716, ZNF829

Column: Table4.XLSX-hsa-miR-410-Gene_Symbol
Caption: Click here for additional data file
Genes (558): ABCA10, ABHD10, ABHD18, ACADSB, ACSL4, ACVR1C, ADAM18, ADAM22, ADCYAP1, ADH4, ADM, ADPGK, AFF4, AGFG1, AHCTF1, ANKRD29, APOL6, ARHGAP29, ARHGAP5, ARID1B, ARID2, ARID5B, ARL13B, ARMC10, ARMC8, ASB11, ASB15, ASZ1, ATAD2, ATAD5, ATF1, ATG16L1, ATN1, ATP11C, ATP6V1H, ATP8B2, ATRX, AVIL, AVPR1A, B3GLCT, BAG1, BAZ2B, BBX, BICC1, BLZF1, BMPR1A, BMPR2, BNIP3L, BORA, BRWD3, BTG3, C11orf87, C15orf61, C21orf91, C9orf72, CACNB4, CADM2, CBFB, CBX3, CCBE1, CCDC82, CCNDBP1, CCSER1, CD38, CD9, CDH11, CDK13, CDK14, CDK19, CEMIP2, CEP152, CEP97, CERKL, CFAP20, CFAP97, CGNL1, CHD1, CHD7, CHML, CHRNA1, CHRNA5, CILK1, CLCA2, CLDN10, CLEC6A, CNOT6, CNOT6L, CNOT7, CNTLN, CNTN4, CNTNAP1, COBLL1, COL15A1, COL4A3, COL8A1, CPEB3, CPEB4, CPNE8, CPSF6, CREB5, CREBRF, CREBZF, CSNK1G3, CSTF1, CXADR, CXCL14, CXCL5, CXCR4, CYP19A1, DCAF12L1, DCTN6, DELE1, DENND1B, DGKE, DGKH, DIMT1, DIO2, DISC1, DLEU7, DLG3, DMAC1, DMD, DMRT1, DNAJB9, DNAL1, DNAL4, DOCK9, DOK6, DPF3, DPY19L4, DPYSL2, DUSP2, DUSP8, EAF1, ELAVL4, ELK4, ELMOD2, ENOX1, EPB41L4B, ERBIN, ERG, ERO1A, ESM1, ETS1, ETV1, ETV6, EXOC5, EXOC6, EYS, EZR, FAM241A, FBXL17, FBXO34, FBXO42, FCHO2, FGF12, FGF2, FGF7, FGFR2, FHIP1A, FKBP1A, FKBP5, FMR1, FOXF1, FRMPD4, FSHB, FZD3, G2E3, GAB1, GABPA, GABPB2, GAD1, GDF9, GFPT1, GIGYF2, GLIS3, GLRA3, GLRB, GLS, GOLIM4, GOLPH3, GPATCH2L, GPR180, GRHL3, GRIA2, GSK3B, GUCA1B, GUCY1A2, HACE1, HBEGF, HCN1, HDAC8, HIVEP1, HIVEP2, HLTF, HMGB1, HNF4G, HOOK3, HS3ST1, HTATIP2, HTR2A, IGF2BP3, IGFBP7, IL12A, IPO7, IRAK1BP1, ITCH, ITGA9, ITPKB, IWS1, KAT6A, KCNMB2, KDM4C, KDM6A, KDM7A, KIAA0408, KIAA0825, KIF13A, KIRREL1, KLF10, KLF3, KLF6, KLHL21, KLHL5, KLHL9, LBR, LCOR, LCORL, LDHA, LDHAL6B, LDLRAD4, LETM2, LHX8, LIN54, LIN7A, LIN9, LMTK2, LNPK, LNX2, LOXL3, LPCAT2, LPCAT4, LPL, LRP6, LRRC58, LRRC7, LSAMP, MAB21L1, MAFG, MAGEB18, MAGI3, MAL2, MANBA, MANEA, MAP3K12, MAPK8, MAPRE2, MATN3, MCFD2, MCM10, MED12, MED13, MEX3C, MEX3D, MFAP5, MGP, MICU3, MINAR1, MKLN1, MMS22L, MN1, MOB1B, MOSMO, MOXD1, MSI2, MSTN, MTCH2, MYF5, MYH9, N4BP2L1, NAA15, NAMPT, NCAM2, NDFIP2, NDNF, NDST3, NETO1, NEXMIF, NFAT5, NHLH2, NMT1, NPL, NPPC, NR3C1, NRDE2, NUMB, NUP35, NUP58, OCLN, OR2L13, OR51E2, OSBP, OSBP2, OSBPL3, OSBPL8, OSTM1, OTUD6B, OTX2, PARD6G, PARG, PBRM1, PCDH7, PCDH8, PCNX1, PCSK5, PDCD7, PDE4B, PDP1, PDPK1, PDZD2, PEX5L, PGM2L1, PHACTR3, PIK3IP1, PLA2G4A, PLPP3, PLPP5, PLS1, PLXNA2, PNMA1, POGLUT3, POGZ, PORCN, PPFIBP1, PPIL4, PPP1R2, PPP3CB, PPP6R1, PRDM11, PREX2, PRG4, PRH1-TAS2R14, PRKAA1, PRKAA2, PRNP, PROSER2, PRPF18, PRPF40A, PRRC2C, PRRX1, PRXL2C, PSIP1, PSME4, PTGER2, PTK2, PTPRB, PTX3, PWWP3B, RAB11FIP2, RAB21, RAB30, RAB38, RAB8B, RABGGTB, RAD23B, RAI1, RAMAC, RAPGEF2, RAPGEF6, RASSF6, RASSF8, RBFOX2, RBM27, RBM47, RBMS2, RC3H1, RC3H2, RERE, REST, RFK, RFX3, RGMB, RIC1, RIDA, RIMOC1, RIN2, RNF138, RNF19A, RNF38, RNF6, ROCK2, RORA, RP2, RPE65, RPS24, RPS6KA3, RPS6KA5, RTN4, RUFY2, RUFY3, RUNX1T1, SACS, SCAMP5, SCEL, SCML2, SDHD, SEC23A, SEMA4D, SERBP1, SETD3, SGPP1, SH3KBP1, SH3TC2, SHROOM4, SIK3, SIX1, SIX4, SKIL, SLC22A3, SLC24A2, SLC30A5, SLC34A2, SLC35G2, SLC35H1, SLC38A11, SLC38A4, SLC4A7, SLC7A11, SLC9A7, SLCO1C1, SLIT3, SLK, SMAD6, SMAD7, SMARCA1, SMC2, SMCHD1, SMPX, SNIP1, SNTG1, SNX1, SNX2, SNX3, SP1, SP3, SP4, SPDYA, SPDYE1, SPDYE3, SPDYE5, SPDYE6, SPRED1, SRSF11, SRSF2, ST18, ST6GAL2, ST8SIA4, STAG1, STARD13, STXBP1, STXBP5, SUSD6, SVIL, SYNJ2BP, TAB3, TAFA2, TAFA5, TAT, TBC1D15, TBL2, TBX4, TBX5, TCAIM, TCEAL1, TCF24, TDRD15, TEC, TENT4A, TENT5A, TEX14, TIAM1, TM4SF1, TM9SF3, TMED4, TMEFF2, TMEM106B, TMEM108, TMEM132B, TMEM14A, TMEM161B, TMEM170B, TMEM236, TMTC1, TMTC3, TMX3, TNFSF11, TNFSF9, TNPO1, TOP2A, TPR, TPTE2, TRA2B, TRAPPC3, TRAT1, TRIM23, TRPC1, TRUB1, TSC22D1, TSHZ2, TSNAX, TTYH3, UBE2G2, UBE2H, UBE2W, UBN1, UBR3, UFM1, UGGT2, USP15, USP29, USP46, USP6NL, UTRN, VCF1, VEGFA, VEPH1, VGLL3, VPS13C, VWC2, WNT11, WNT3, WNT5B, ZBED11, ZBTB34, ZBTB41, ZBTB44, ZCCHC10, ZDHHC21, ZER1, ZFX, ZFY, ZNF273, ZNF274, ZNF417, ZNF471, ZNF492, ZNF518B, ZNF519, ZNF548, ZNF585A, ZNF587, ZNF608, ZNF626, ZNF644, ZNF681, ZNF714, ZSWIM6, ZZZ3

Column: Table4.XLSX-hsa-miR-542-5p-Gene_Symbol
Caption: Click here for additional data file
Genes (6): ASPH, EOGT, ERMP1, GLB1L2, HDDC2, SGCZ

Column: Table4.XLSX-hsa-miR-139-5p-Gene_Symbol
Caption: Click here for additional data file
Genes (281): AAK1, ABCA1, ACTC1, ADCY1, ADCYAP1R1, ADGRG1, ADGRL4, AEBP2, AK3, AKAP1, AKIRIN2, ANGPTL5, ANK2, ANKRD13C, AP1S2, APLP2, APPBP2, AQP1, ARF6, ARID4A, ARMC2, ARX, ASH1L, ATL2, ATP11A, ATP2B2, ATPAF1, ATPSCKMT, ATRX, AXL, BAZ2B, BMPR1A, BNIPL, BTBD3, BTG3, C17orf75, C3orf70, CAAP1, CACNA2D1, CAND1, CBLL1, CBX1, CDCA7L, CDH20, CEP15, CHD9, CKB, CLXN, CMYA5, CNOT4, CNTN1, COL11A1, CSRNP2, CUL3, CXCR4, DCBLD2, DCP2, DDX3X, DENR, DIP2C, DLG5, DMD, DNAH9, DPY30, DPYSL5, DSC2, DVL1, EBF1, EDC3, EIF4G2, ELAVL2, ELOVL5, EME1, ERBIN, ETS1, FAHD2B, FAM151B, FAM222B, FAM76B, FBN2, FMR1, FOS, FOXP2, FSBP, FUT8, FYB1, GABBR2, GABRB2, GDE1, GDF10, GOLGA6L4, GOLGA8B, GOT2, GPD1L, GPM6A, GPR37, GRM1, GRSF1, GTF2E2, GULP1, GYPE, H2AZ2, HEG1, HIPK1, HIVEP3, HOXB2, HOXD10, HTR7, INO80D, IQCJ-SCHIP1, JAKMIP2, JUN, KAT6A, KBTBD2, KBTBD8, KCNA5, KCNQ5, KDM7A, KIAA1549, KIF13A, KLHL23, KPNA4, LCOR, LDHB, LMO4, LRCH2, LRFN5, LRP12, LRP2, LRRN3, LYPLA1, MAP2, MAP3K7, MAP9, MARCHF7, MAST4, MBNL3, MCL1, MDGA2, MED4, MEF2A, MEIS2, MEX3A, MGAT4A, MIER3, MMUT, MNT, MOB1B, MORN4, MSL3, MYCBP, NANOGNB, NANOS1, NAPG, NDFIP1, NDRG2, NDRG4, NDUFB5, NECTIN3, NOL7, NOTCH1, NPPA, NPTX1, NR5A2, NRK, NUFIP2, ORAI3, PCDH7, PDE3A, PDE4A, PDE4D, PEX1, PFN2, PHF6, PHKA1, PIEZO1, PLCB1, PMP22, PPARGC1B, PPEF2, PPP2CA, PRDM16, PRKAA1, PRKD3, PROSER1, PRP4K, PSME4, PSPH, PTPN4, PTPRD, PTPRS, PTPRU, PURA, PWWP3B, RAD54B, RASGRF1, REM1, RFX7, ROCK1, ROCK2, RPL22L1, RUFY3, SC5D, SCAPER, SCHIP1, SCN3A, SDAD1, SEPTIN11, SGCZ, SIK2, SLC25A21, SLC25A3, SLC9A2, SLITRK4, SMOX, SNX20, SOCS2, SORL1, SRSF4, SSX2IP, STK24, TBX1, TEK, TET3, TGIF1, TMCC1, TMEM132D, TMEM33, TMEM69, TMF1, TMPO, TNPO1, TOP2A, TP53BP2, TRAF3, TRIM71, TRIM9, TRMT10C, TSLIG2, TSPAN3, TSPAN5, TXLNG, U2SURP, UBE2E3, UBE2F, UBE3A, UBR1, UBR3, UGT2A3, USP6NL, WASHC4, WASL, WDR26, WDR47, WDR93, WTAP, XRN1, YTHDF1, YWHAG, YWHAQ, ZBTB20, ZBTB34, ZBTB38, ZEB1, ZEB2, ZFAND3, ZNF107, ZNF160, ZNF177, ZNF181, ZNF346, ZNF518B, ZNF559-ZNF177, ZNF560, ZNF630, ZNF677, ZNF678, ZNF792, ZNF99, ZRANB2, ZSCAN26

Column: Table4.XLSX-hsa-miR-337-5p-Gene_Symbol
Caption: Click here for additional data file
Genes (10): ATAD2B, CETN2, FAM120A, KAT6A, LAMTOR3, NMD3, PDIA6, PHETA2, SREK1IP1, TUBAL3

Column: Table4.XLSX-hsa-miR-381-Gene_Symbol
Caption: Click here for additional data file
Genes (720): AADAC, ABCA9, ABI1, ACADM, ACBD5, ACP1, ACSL3, ACTR3, ACVR2B, ADAT2, ADCYAP1, ADGRG2, AFF4, AGFG1, AHR, AKAP12, AKAP9, AKTIP, AMMECR1, AMN1, ANK3, ANKRD31, ANKRD50, ANKS1B, ANO4, AP1S3, APAF1, APC, APP, ARAP2, ARF1, ARHGAP12, ARHGAP20, ARHGAP21, ARHGAP44, ARHGEF33, ARID4B, ARIH1, ARL17A, ARLN, ARPP19, ARRDC3, ASXL1, ASXL2, ATAD5, ATE1, ATF7IP, ATG10, ATG14, ATG2B, ATL2, ATP6V1H, ATRN, AUTS2, AXL, B3GNT2, B4GALT6, BAG1, BARD1, BCL11B, BDNF, BEAN1, BHLHE40, BLOC1S5, BMAL1, BMPR2, BPNT2, BRD1, BST1, BTAF1, BTBD1, BTBD7, BTF3L4, C17orf75, C1QBP, C8orf34, CACNA1C, CACNA2D1, CACNB2, CADM1, CAMTA1, CAND1, CARMIL1, CARMIL3, CASD1, CASP8AP2, CBLN4, CBX5, CCDC126, CCDC66, CCNA2, CCND2, CCNE2, CCNK, CCNY, CD300LG, CD46, CDH11, CDH13, CDH20, CDK19, CDKL2, CDYL2, CECR2, CEMIP2, CENPC, CEP128, CEP76, CEPT1, CGGBP1, CHD2, CHD9, CHRAC1, CILK1, CLCF1, CLOCK, CNEP1R1, CNKSR3, CNNM4, CNOT2, CNOT6L, CNOT7, CNR1, COL11A1, COL25A1, COL4A1, COMMD2, CORO1C, CPEB3, CPNE4, CPSF6, CREBRF, CREBZF, CRELD2, CRISP1, CRISPLD1, CRK, CRY1, CSKMT, CUL1, CUL4B, CWC22, DACH1, DACT1, DCAF10, DCAF12, DCAF6, DCAF7, DCBLD2, DCC, DCLK3, DCUN1D4, DCUN1D5, DCX, DDX6, DEK, DENND2B, DENND4C, DEPTOR, DERL1, DGKH, DHX33, DLC1, DLL1, DLX2, DMTF1, DOCK1, DOP1A, DPH6, DPP6, DVL2, EBF1, EBF3, EDIL3, EFCAB14, EGFL6, EIF1AX, EIF3A, EIF4A2, EIF4ENIF1, EIF4G3, ELOVL7, EML1, EMP2, EPB41L1, EPC1, EPS8, ERCC4, ETS1, ETS2, F3, FA2H, FAM107B, FAM117A, FAM222A, FAM3C, FAM9C, FBXO33, FBXO34, FBXO43, FBXO45, FGF7, FGFR2, FNDC3B, FNIP1, FOXJ3, FOXO1, FRG2C, FRMD4B, FRS2, FUS, FYN, FYTTD1, FZD3, GABRA5, GABRG1, GDAP2, GFRA1, GLG1, GLS, GNA11, GNA13, GNAQ, GNB4, GOLGA1, GOLGA2, GPC6, GPR158, GPR180, GPR34, GPR37, GPR65, GRHL3, GRM1, GRM3, GRM8, GRPEL2, GTF2A1, GTF2I, GTF3C3, GTF3C4, HBP1, HCCS, HCN1, HDAC9, HEATR5B, HES1, HHIP, HIP1, HIVEP2, HMBOX1, HMGXB4, HNRNPL, HNRNPLL, HNRNPR, HOMER1, HOOK3, HOXA9, HS6ST2, ICE1, ID1, ID2, IER2, IGFBP1, IKZF2, IL20, IMPACT, INAVA, IPO7, IQSEC2, IREB2, ITCH, ITGA6, ITGAV, ITGB1BP2, ITM2B, ITM2C, JADE2, JAG2, JAK2, JPH1, JPH3, KALRN, KANK2, KAT6B, KBTBD2, KCNH5, KCTD15, KDM6A, KDM7A, KDSR, KHDRBS1, KIAA0408, KIAA1217, KIAA1958, KIF11, KIF1B, KIF23, KLF12, KLF3, KLF4, KLF5, KLF8, KLHL15, KLHL24, KLHL35, KMT2C, KPNA3, KRAS, LANCL2, LATS1, LCORL, LEF1, LEMD3, LIN28A, LIN52, LIN9, LIPG, LMLN, LMO3, LPP, LRP6, LRRC1, LRRC27, LRRC4, LRRC8B, LRRCC1, LSM14A, LURAP1L, LVRN, LYSMD3, LZTS2, MAGI1, MAGT1, MALT1, MAP2, MAP2K3, MAP3K20, MAPK10, MARCHF6, MARK1, MAST4, MATCAP2, MATN2, MBD5, MBL2, MBNL2, MED13L, MED14, MEGF9, MET, METTL21C, MINDY3, MITF, MLLT6, MMS22L, MNX1, MOB1B, MON2, MPEG1, MPHOSPH9, MRS2, MSR1, MTSS1, MYCBP2, MYCN, MYH10, MYSM1, NAA25, NASP, NAV1, NBEA, NCKAP1, NCOA2, NDC1, NECTIN1, NELFA, NEUROD1, NEUROG2, NEXMIF, NF1, NFASC, NFAT5, NFIA, NFKBIA, NFYB, NHLH2, NHS, NIPA2, NIPAL1, NKTR, NLE1, NLGN1, NLN, NOC3L, NPY, NPY1R, NR2F2, NR3C1, NR5A2, NRXN1, NUDT4, NUFIP2, NUP160, NUP58, OAS2, OLFML2B, ONECUT2, OPA1, OR2L13, ORC2, ORC4, OSBPL3, OTUD4, OTUD6B, OTULINL, OXR1, P2RY13, PAFAH1B1, PALS1, PAN3, PAPOLG, PARD6B, PARP15, PARP3, PAXBP1, PBX1, PCDH19, PCDH8, PCSK2, PDAP1, PDE1C, PDE5A, PDLIM3, PDLIM5, PDS5B, PDXDC1, PENK, PEX5L, PFKFB3, PGLYRP4, PHACTR2, PHACTR4, PHF2, PHIP, PIAS1, PIGX, PIKFYVE, PLA2R1, PLCB4, PLCL2, PLG, PLPP3, PLRG1, PLXNA4, PMPCB, PNISR, PNRC1, POLR1B, POLR2K, POPDC3, POU3F3, POU4F1, PPM1A, PPM1D, PPM1L, PPP1R10, PPP1R14C, PPP1R15B, PPP1R2, PPP1R21, PPP2R5E, PPP3CA, PPP4R3B, PPP6C, PRDM11, PRDM12, PRDM16, PRKACB, PRKG1, PRPF38B, PRPF8, PRR12, PRRC2A, PSD3, PSIP1, PTBP3, PTCH1, PTP4A1, PTPRE, PUM1, PUM2, QKI, R3HDM1, R3HDM2, RAB10, RAB11FIP2, RAB22A, RAB2A, RAB3C, RABGGTB, RALGDS, RAP2C, RAPGEF5, RAPGEF6, RAPH1, RASGEF1A, RBM12B, RBM26, RBPJ, RBPMS2, RC3H1, REL, RELCH, REV3L, RHNO1, RHOT1, RICTOR, RIF1, RIMKLB, RNF144A, RNF2, RORA, RPRD1A, RPRD1B, RPS16, RPS6KB1, RRAGD, RRAS2, RRM2, RTN1, RWDD3, RYBP, SALL1, SAMD12, SAXO6, SCAF8, SCAI, SCAMP1, SCN7A, SEC22C, SEC23IP, SEC24A, SELE, SELENOK, SEMA6D, SEPHS1, SEPTIN9, SERBP1, SFRP2, SGO1, SGO2, SGTB, SH3GL3, SIAH1, SIPA1L2, SKIL, SLAIN2, SLC1A2, SLC24A3, SLC25A24, SLC25A36, SLC34A2, SLC38A2, SLC4A5, SLC6A11, SLC6A8, SLC71A1, SLCO2B1, SLITRK6, SLMAP, SMARCA5, SMARCB1, SMC2, SMNDC1, SNAI1, SNAPC1, SORBS1, SOX9, SP8, SPOCK3, SPPL3, SPRED1, SPRY1, SREK1IP1, SRSF1, SRSF12, SRSF2, ST8SIA3, STK40, STRBP, STX7, STXBP5, SWSAP1, SYCP1, SYF2, SYNCRIP, SYNGR3, SYVN1, TAF4B, TAFA5, TAOK1, TBC1D15, TCF3, TEAD1, TECTB, TEK, TENT5A, TES, TET3, TGS1, THAP12, TICAM2, TLE1, TLN2, TM4SF1, TMED7, TMED7-TICAM2, TMEM128, TMEM132B, TMEM14B, TMEM14C, TMEM161B, TMEM185A, TMEM231, TMEM267, TMEM39A, TMTC2, TMX1, TMX4, TNFRSF21, TNS3, TP53, TP53BP1, TPTE, TRA2A, TRIM63, TRIO, TRPM7, TSHZ3, TSPAN2, TUSC1, TUT4, TXNRD3, UBAP2L, UBE2W, UBL3, UBN1, UBN2, UBR1, UBR5, UBTF, UCHL5, UGT3A1, ULK1, ULK2, USF3, USP1, USP12, USP25, USP34, VAMP1, VAPA, VASH2, VCPIP1, VEZF1, VMA21, VPS29, WAC, WAPL, WASF3, WDR37, WDR7, WDR76, WEE1, WFDC8, WIPI1, WNT5A, WWC2, XIRP2, XPO1, XPO7, YIPF5, YTHDC1, YTHDF1, YTHDF3, YY1, ZBTB1, ZBTB10, ZBTB14, ZBTB22, ZBTB39, ZC3H11A, ZFAND3, ZFHX3, ZFP37, ZFPM2, ZFY, ZFYVE21, ZMAT3, ZMYND11, ZNF236, ZNF292, ZNF506, ZNF521, ZNF532, ZNF558, ZNF597, ZNF616, ZNF619, ZNF644, ZNF652, ZNF680, ZNF681, ZNF697, ZNF721, ZNF800, ZNF827, ZNF841, ZSWIM4

Column: Table4.XLSX-hsa-miR-376b-Gene_Symbol
Caption: Click here for additional data file
Genes (244): ABCA3, ABRAXAS2, ADARB1, AFDN, AGO2, ALDH1L2, ANGPTL1, AQR, ARL15, ATP2A2, ATP6V1G1, BEND4, BNC1, BPTF, BRWD1, BRWD3, CABIN1, CACNA2D1, CAPZA1, CBFB, CCDC191, CCR2, CD1C, CD200, CDC123, CDC14A, CDO1, CEBPB, CELF4, CFAP141, CFAP97, CH25H, CHD9, COL10A1, COQ10B, COXFA4L3, CRISPLD1, CRISPLD2, CTBP2, CUX2, CXADR, DCDC1, DCTN5, DLAT, DSCAML1, DSE, DZIP1, EBF2, EFNA4, EIF1B, EIF2B1, EIF4B, ELAPOR1, ELAVL4, ELF1, EML1, ENOX1, ENOX2, ENPP3, EPHA5, EPHX4, ERI2, EVA1C, EZR, FAM117B, FAXC, FBXO11, FEM1C, FERMT2, G6PC2, GAB1, GALNT15, GCG, GIGYF2, GIMAP2, GINS1, GLE1, GLIPR1, GLS, GMNC, GORASP1, GPC6, GPR180, GRAMD2B, GRIK2, GRM3, HAS2, HBS1L, HDX, HEPHL1, HFM1, HGF, HNRNPA0, HSPB7, HUNK, HYKK, IARS2, IGF1R, IQGAP2, KALRN, KCNAB3, KCNS2, KHDRBS3, KIAA0825, KL, KLF15, KLHDC9, KPNA4, LAMC1, LCT, LIN9, LIPH, LSM8, LYN, LYST, MACROD2, MAN1C1, MAP3K21, MBD5, MICAL3, MRPL43, MT1X, MT2A, MYH15, NFIA, NFKBIZ, NIP7, NME5, NSG1, OSBPL10, OTUD3, PABPC4L, PARVA, PAX3, PCDHB9, PCNX1, PDE8A, PDIA6, PEX12, PGAM5, PGAP1, PHF21B, PHTF2, PI15, PLAG1, PLEKHA5, PLPP1, POLK, PON2, PPIL3, PPP1R10, PRELID2, PRKACB, PRKCE, PRKD1, PRLR, PRSS35, PSMA5, PUS7, QKI, RAB9B, RAPGEFL1, RB1CC1, RBM48, RBMS1, RBSN, RCAN3, REEP3, RFTN2, RHBDL2, SALL1, SCAI, SCN9A, SCOC, SDHD, SERPINB9, SETD7, SGIP1, SGMS1, SIDT2, SLC16A4, SLC25A14, SLC25A16, SLC2A10, SLC46A3, SLC4A10, SLC4A4, SLC6A15, SLC7A11, SLC7A2, SLITRK6, SPDYE3, SPDYE6, SPTSSB, SREK1IP1, ST6GALNAC3, STK3, STRN3, STXBP6, SUGT1, SYT4, SYT6, TET1, TGFA, TGFBR1, TIAM1, TIFA, TLCD5, TMTC4, TNFAIP6, TPD52, TRABD2B, TRAPPC11, TRIM13, TRIM22, TRIM60, TRMT9B, TRPM3, TSLIG3A, TTC33, UNC5CL, USH2A, USP49, USP53, UST, VMA21, VPS54, WDR17, WIPF1, WWTR1, XPR1, ZFP82, ZFYVE28, ZMYND11, ZNF225, ZNF230, ZNF250, ZNF254, ZNF430, ZNF559, ZNF615, ZNF780B, ZNF80, ZSWIM5

Column: Table4.XLSX-hsa-miR-542-3p-Gene_Symbol
Caption: Click here for additional data file
Genes (254): ABCG2, ABR, ADAMTSL5, ADCY9, AFAP1L1, AFF4, AHR, AJUBA, AKAP10, ALCAM, ALDH1A2, AMMECR1, ANGPT2, ANKRD10, ANKRD27, ANOS1, AP3D1, APLF, AQR, ARFGEF1, ARK2N, ARMC8, ARMS2, ASXL1, ASXL2, ATG4A, ATP6V0B, ATP8A2, ATXN1, B3GNT5, BIRC5, BNIP2, BRK1, BTAF1, C20orf202, C6orf47, CA10, CASS4, CCDC43, CCDC71L, CCDC77, CCNT1, CDC42BPA, CDC5L, CDPF1, CILP, CLBA1, CLU, CNTD1, COA7, COLGALT2, CPAP, CREB3, CREBRF, CST6, CTCF, CTLA4, DCBLD2, DCUN1D1, DDI2, DDX25, DHODH, DNHD1, DTNA, DYNC2LI1, EBP, EDEM3, ELAPOR2, ELAVL2, EMSY, EPHA4, EVC, EXOC2, F11, F2RL3, F8, FAF1, FBN1, FBXO45, FBXO6, FBXO9, FEM1C, FERMT3, FGF5, FHOD3, FIG4, FKBP1B, FLRT3, FLT3, FOXK1, FUT9, FYCO1, GALNT10, GAS7, GBE1, GDNF, GFRA1, GPRIN1, GPX6, GSTZ1, GUCY1A2, HAPLN4, HIPK3, HRH4, HS2ST1, HSPA14, HUS1, IL1RAP, IL33, ITGB1BP1, ITPRIP, JADE2, KCNA1, KCNH1, KIF3C, KLF7, KMT2E, KPNA3, KSR2, LMAN2L, LPP, LRRC2, LRRN4CL, LRTOMT, LYSMD4, MAGI2, MAL2, MAPK3, MCMDC2, MICAL3, MINPP1, MKNK1, MMAB, MORC3, MPRIP, MUC7, MX2, MYH9, MYLIP, MYO1D, NEBL, NKX3-1, NXPH2, OSGIN2, OSMR, OTUB1, PAK3, PAPSS2, PARP12, PDHA1, PDIA6, PELI1, PELI2, PFKM, PHF11, PHKA2, PHYHIP, PIK3R1, PLA2R1, PLEKHA1, PLEKHA6, PLEKHM3, PLPPR4, POU2AF1, PRDM15, PRDM16, PRIM2, PRKAB1, PRPF19, PSME3, PTER, PTGS2, PUM2, PWP1, R3HDM2, RAB27B, RAB44, RAD18, RBM15B, RBPMS, RFX6, RIC3, RIT1, RNF114, RNF170, RPS6KA4, RPS6KB1, RSBN1, RTRAF, SCARA3, SERPINB8, SETDB2-PHF11, SFRP1, SH2B3, SH3KBP1, SHISA7, SIX3, SLC12A2, SLC33A1, SLC39A10, SLC4A4, SLC4A5, SLMAP, SMIM12, SMIM14, SNTB2, SNU13, SPRED1, SPSB4, ST6GAL2, STC1, SUCLG2, SUN2, SUPT7L, SYT17, SYT4, TAF9B, TBL1XR1, TCF12, TCFL5, TKTL1, TMEM65, TNFSF14, TPGS2, TPPP, TRNT1, TSC22D1, TSHZ2, TUBGCP5, U2SURP, UBE2E1, UBE3C, UBR2, UNC80, UQCR11, USP25, VAPB, VPS26A, VPS9D1, WDR33, WDR35, WDR82, YME1L1, YPEL5, ZBTB20, ZDHHC15, ZFHX3, ZFHX4, ZFP28, ZFR2, ZIC1, ZNF319, ZNF618, ZXDA

Column: Table4.XLSX-hsa-miR-876-3p-Gene_Symbol
Caption: Click here for additional data file
Genes (174): AAK1, ABCA13, ACAA2, ADCYAP1R1, ADRA1A, AK9, AMD1, ANKRD27, ARRB1, ATP2A2, ATXN7, BMERB1, BTG1, C11orf16, C1orf74, CABYR, CADM4, CAPN6, CASP14, CCDC43, CEBPA, CHST6, CLDN3, COL4A4, DBF4, DCUN1D4, DDB1, DDX39B, DIP2C, DIPK2A, DLG2, DMD, DNAI1, DNAJC6, DPH6, DPP3, DYNLT1, DYRK1A, EBF2, EGFR, EHD1, ELK1, ELSPBP1, EMC8, ETV5, F13A1, FAM89A, FAT1, FNDC3B, FOXP4, GATA1, GCH1, GLS2, GNAI3, GOSR1, GOT2, GPD1L, GRIA1, HIVEP3, HOPX, IFIT3, IFNA14, IFNA16, IFNA17, IFNA4, IFNA7, IL20, ING5, IQSEC2, IRF6, ITPRID2, ITSN1, JAG2, KCND2, KCNJ10, KCNJ3, KCNMA1, KIF20A, KRT76, KRTAP9-8, LMLN, LONRF2, LOXL3, LPP, LUC7L2, MACC1, MAPK1IP1L, MASP1, MCL1, MDGA2, MDM4, MEIS1, METTL2A, METTL2B, MIER3, MOB3B, MRPL3, MRPL42, MYH11, MYO1E, NAV3, NBR1, NIFK, NKD2, NSD3, NSUN5, OLFM3, PAQR5, PARVG, PBLD, PCDH15, PEX2, PHYHIP, PIM2, PLAG1, PNKD, POGZ, PPIA, PREX2, PRPF19, PRR5L, PRR9, PSMC2, PTPRD, PVR, RAD54B, RBBP6, RBP3, RCC2, RDX, RGS6, RHNO1, RNF11, RNF20, SAA2, SBF2, SENP1, SEPTIN6, SEPTIN7, SERPINB7, SERPINB9, SGK1, SIRPA, SIX3, SNAP25, SNX25, SOHLH2, SOWAHD, SPOP, SRP14, SRP9, ST3GAL6, SYNPO2L, TBXA2R, TEX28, TEX36, TPCN1, TRABD2B, TTC39C, UBQLNL, UBTF, UVRAG, WAC, WDFY3, WIPF2, WNK1, XKR6, YWHAE, ZDBF2, ZNF362, ZNF547, ZNF555, ZNF623, ZSWIM6
